Gene lists read by software from the paper's tables and supplementary files (Rummagene). Names were converted to human gene symbols, whatever the organism studied; row order is not kept.

Genes (20): HSP90AA1, SLC6A2, NCOA2, HTR2A, CHRM2, NR3C1, RHOA, GABRA1, RXRA, ADRA1B, BCL2, ADRB2, PRKACA, F2, PTGS2, PTGS1, CHRM3, PGR, NOS3, ADRA1A
Column: fphar-13-950749.nxml--No
Caption: 21 core targets, and 5 core pathways were screened. The results are listed in **Table 2**  Core ingredients, targets and pathways of CASR against CHD1CurzereneDemethoxycurcuminCurzerenoneIsoprocurcumenolFuranodiene(+)-Curcumenol(+)-LimoneneGABRA1PTGS2CHRM2PRKACACHRM3PTGS1NOS3ADRB2F2NR3C1BCL2NCOA2RXRAADRA1BADRA1AHTR2AHSP90AA1PGRSLC6A2RHOACalcium signaling pathwayEstrogen signaling pathwayPI3K-Akt signaling pathwayCholinergic synapse

Genes (5): TP53, BCL2, SMS, NOS3, AKT1
Column: DataSheet1.docx-0-Gene
Caption: Click here for additional data file

Paper: PMC9396035
